Paper: PMC12435994
Gene lists read by software from the paper's tables and supplementary files (Rummagene). Names were converted to human gene symbols, whatever the organism studied; row order is not kept.

Column: ijbsv21p5393s1.pdf-0-Gene_Name
Genes (22): ABI3 ANK3 NYAP1 DOC2A ABCA7 TMEM121 ZNF652 CTSH PICALM JAZF1 TSPOAP1 MAMSTR CNTNAP2 FAM171A2 CYB561 ICA1 ALPK2 SORL1 ANKH BIN1 PLEKHA1 ADAMTS1

Column: ijbsv21p5393s1.pdf-1-APOE
Genes (28): GRN HEBP1 EPDR1 HLA-DQA1 PRKD3 PSMC3 COX19 APP CYBRD1 EED IDUA CTSB ADAM10 ABCA1 HMBS MEF2C CYB5A TMEM106B WWOX MAF FERMT2 SORT1 CLU HMOX2 FXN HLA-DRB1 OPLAH CNN2

Column: ijbsv21p5393s1.pdf-20-COX18
Genes (17): NDUFS7 NDUFA9 MT-ND2 NDUFA5 NDUFB9 NDUFAB1 MT-ND6 MT-CO3 MT-ND4L NDUFA6 MT-ATP8 UQCRQ MT-ND1 SDHB MT-ATP6 COX20 MT-CO1

Column: ijbsv21p5393s1.pdf-20-Unnamed_0
Genes (21): SDHB MT-ATP8 MT-ATP6 MT-CO3 NDUFA5 NDUFS7 MT-ND1 NDUFA6 CYCS COX8A MT-ND4L COX20 UQCRQ NDUFAF8 MT-ND6 NDUFB9 NDUFAB1 COX18 NDUFA9 MT-ND2 MT-CO1

Column: ijbsv21p5393s1.pdf-53-MT-ND3
Genes (20): UQCR10 IDH3A PFKFB2 MT-ND5 LDHA IDH3B ACO2 IDH1 ACLY LDHB MT-ND4 NDUFS5 ENO2 PGM2L1 SLC38A1 MT-CYB GCK NDUFAF3 BPGM PCK2

Column: ijbsv21p5393s1.pdf-54-PGM5
Genes (27): GSTK1 PTGES PTGES3 NMNAT2 PRXL2A ENO3 PFKL PKM PGK1 SELENOT NADK2 PTGDS PRDX5 VCP PGAM1 GSTM3 SARM1 SESN2 QPRT GAPDH SLC2A1 CYGB NMNAT3 GSTA4 GPD1L TXN ENO1

Column: ijbsv21p5393s1.pdf-56-ZCWPW1
Genes (30): TSPOAP1 SEC61G MEF2C PLCG2 NYAP1 GRN WDR81 EPDR1 ABCA1 APP SPPL2A ANKH TMEM106B ADAM17 ABI3 CTSB ADAMTS1 MAMSTR ABCA7 IDUA SORL1 PTK2B CYB561 FAM171A2 JAZF1 ALPK2 NECTIN2 RBCK1 IL34 ZNF652

Column: ijbsv21p5393s1.pdf-57-TSPAN14
Genes (25): CYB561A3 MT-ND1 NDUFS7 CNN2 MT-ND4L COX14 SLC11A2 MT-ND2 PSMC3 FLVCR1 UROS HMOX1 SLC48A1 MT-ND4 ADAM10 CNTNAP2 COXFA4L2 BLVRB ANK3 FXN CYBRD1 EED CYB5A MT-ND3 MT-ND5

Column: ijbsv21p5393s1.pdf-58-NDUFAF8
Genes (26): NDUFS6 NDUFA6 NDUFS5 HCCS COX8A COX17 ATP5MF NDUFAB1 NDUFS3 MT-CO3 ATP5MC2 ATP5MC3 IDH1 ME2 COX5A ACO2 MT-CO1 FH MT-CYB MT-ATP8 NDUFAF6 ME1 MT-ATP6 IDH3A SDHAF2 ACO1

Column: ijbsv21p5393s1.pdf-59-OGDH
Genes (28): PGAM1 PFKFB2 SLC1A5 ENO1 LDHA SUCLG2 HKDC1 CS PFKP PCK2 PGM5 SLC2A1 GPD1L DHTKD1 PGK1 QPRT GAPDH NUDT17 PGM2L1 HK2 ENO2 ACLY ALDOC NMNAT3 AFMID NADK2 PKM PGM1

Column: ijbsv21p5393s1.pdf-60-NMNAT2
Genes (23): NQO1 PTGDS GPX8 VCP SELENOT GSTP1 GPD2 PXDN PRDX3 NXN GSTM3 MGST1 PRDX2 MGST2 TXNDC17 CP PRDX1 PTGES3 GSTO1 TXN SESN2 PRDX6 TXNRD1
